Paper: PMC4383599
Gene lists read by software from the paper's tables and supplementary files (Rummagene). Names were converted to human gene symbols, whatever the organism studied; row order is not kept.

Column: v1.xml-Table_3-Unnamed_0; v1.xml-Table_5-Unnamed_0
Genes (9): CCL2 IL1RN LCN2 MMP3 MMP8 MMP9 TIMP1 TIMP3 TIMP4
